Paper: PMC5896562 (part 4 of 67)
Gene lists read by software from the paper's tables and supplementary files (Rummagene). Names were converted to human gene symbols, whatever the organism studied; row order is not kept.

Column: NIHMS882515-supplement-Supp_Table_4.xlsx-GSEA_Genesets_Analyzed-DBT
Caption: to annotate differentially enriched biological pathways (Fig. 2b, c, Extended Data Fig. 4, and **Supplementary Table 4a–f**)
Genes (2366): AAAS, AARS1, AASS, AATF, ABCA2, ABCA7, ABCB7, ABCB9, ABCD3, ABCF1, ABHD12, ABHD8, ABL1, ACAA1, ACER2, ACKR3, ACLY, ACSL1, ACSM3, ACSS1, ACTG1, ACTG2, ACTR3, ACVR1, ACVR2A, ACVR2B, ADA, ADAM12, ADAM15, ADAM19, ADAMTS13, ADAMTS8, ADAR, ADARB1, ADCK1, ADCY2, ADCY8, ADD3, ADGRG6, ADGRL3, ADH5, ADM, ADORA2A, ADORA2B, ADRA1A, ADRB2, ADRM1, AEBP1, AFTPH, AGO2, AGRN, AGTRAP, AHI1, AIMP2, AK4, AKAP12, AKAP7, AKAP9, AKIRIN1, AKR1B1, AKT1, AKT2, AKT3, ALAD, ALAS1, ALDH18A1, ALDH3A1, ALDH3A2, ALDH4A1, ALDH5A1, ALDOA, ALG10, ALG14, ALG2, ALG5, ALOX15, ALX3, AMD1, AMFR, AMPD3, ANAPC11, ANAPC2, ANAPC4, ANAPC7, ANGEL1, ANGPTL2, ANGPTL4, ANKRD10, ANKRD6, ANKRD9, ANLN, ANXA1, ANXA5, AP1B1, AP2A1, AP2A2, AP2M1, APAF1, APBA2, APBB1, APBB2, APEX1, APMAP, APOD, APOE, APP, APRT, AR, ARF1, ARF3, ARF6, ARFGEF2, ARFIP1, ARFRP1, ARG2, ARHGAP10, ARHGAP17, ARHGAP23, ARHGAP33, ARHGAP42, ARHGDIA, ARHGEF1, ARHGEF10L, ARHGEF11, ARHGEF17, ARHGEF19, ARHGEF2, ARHGEF9, ARID1A, ARID3A, ARID4A, ARID5B, ARMCX4, ARNT, ARNT2, ARPC1B, ARPP19, ARRDC3, ARSB, ASAH1, ASB2, ASB6, ASB9, ASF1B, ASIC1, ASNS, ASPA, ASPH, ASPM, ASTE1, ASTN2, ATAD2, ATF1, ATF3, ATF6, ATG16L2, ATG4C, ATM, ATN1, ATP13A3, ATP2A1, ATP2A2, ATP2A3, ATP2C1, ATP5F1E, ATP5IF1, ATP5MC3, ATP5MF, ATP5MG, ATP5PO, ATP6AP2, ATP6V0A2, ATP6V0E2, ATP6V1A, ATP6V1B2, ATP7A, ATP7B, ATP8A1, ATP8B2, ATRN, ATRX, ATXN2L, ATXN7L1, AURKA, AURKB, AXIN1, AZIN1, B3GNT2, B3GNT5, B4GALT1, B4GALT4, B4GALT5, B4GALT6, B4GALT7, BACH1, BAD, BAG1, BAG2, BAMBI, BBOX1, BBS9, BBX, BCAR1, BCAR3, BCL10, BCL2, BCL2L1, BCL2L11, BCL2L13, BCL2L2, BCL6, BCL7A, BCL7C, BCOR, BCR, BDH1, BDH2, BET1, BEX1, BHLHE40, BICD2, BID, BIRC3, BLCAP, BMI1, BMP2, BMP2K, BMPR1A, BNIP3, BNIP3L, BRAF, BRAP, BRCA1, BRD2, BRIP1, BRPF1, BRWD1, BUB1, BUB1B, BYSL, BZW1, C11orf68, C12orf60, C12orf76, C17orf58, C1QL1, CA12, CA14, CA2, CA9, CACNA2D1, CACNB2, CACNB3, CADM1, CALD1, CALM1, CALM2, CALM3, CALR, CALU, CAMK2D, CAMSAP2, CAND1, CANX, CAP2, CAPG, CAPN3, CAPN5, CAPRIN2, CARD10, CARF, CARM1, CASP3, CASP4, CASP6, CASP7, CASP8, CASP9, CAST, CAV2, CBL, CBLB, CBR1, CBR3, CBS, CBX1, CBX3, CCDC28A, CCDC82, CCDC86, CCDC88A, CCN1, CCN2, CCNA2, CCNB1, CCNB1IP1, CCNB2, CCND1, CCND3, CCNE1, CCNG2, CCNH, CCNJ, CCNJL, CCNT1, CCNT2, CCPG1, CCT3, CCT6A, CCT6B, CD276, CD2AP, CD302, CD47, CD63, CD72, CD74, CD81, CD9, CDC14B, CDC25B, CDC25C, CDC27, CDC40, CDC42, CDC42EP1, CDC6, CDCA7L, CDH1, CDH13, CDH19, CDH2, CDIP1, CDK1, CDK19, CDK2, CDK2AP2, CDK4, CDK6, CDKN1B, CDKN2A, CDKN2B, CDKN3, CDT1, CDV3, CEBPB, CEBPD, CEBPG, CENPA, CENPE, CENPK, CENPU, CEP170, CEP57, CETN2, CFL1, CFL2, CHD1L, CHD9, CHKA, CHKB, CHMP1A, CHMP4B, CHMP7, CHN1, CHPF2, CHRM1, CHST10, CHST6, CHST7, CHUK, CITED4, CKS1B, CKS2, CLASP2, CLCN3, CLCN4, CLDN15, CLDN7, CLIC1, CLIP4, CLK1, CLOCK, CLSPN, CLTB, CMPK1, CMTM4, CNBP, CNDP2, CNIH4, CNKSR3, CNOT7, CNST, CNTNAP4, CNTROB, COA1, COA3, COBL, COBLL1, COCH, COL16A1, COL3A1, COL5A2, COL9A1, COL9A2, COMT, COPE, COPRS, COPS2, COPS8, COPZ1, COQ3, COQ8A, COTL1, COX11, COX18, COX5B, COX6A1, COX7A2L, COX7C, COXFA4, CPD, CPEB2, CPNE2, CPS1, CPT1B, CRABP1, CRAT, CREB1, CREG1, CRELD1, CREM, CRIM1, CRIP1, CROT, CRTAP, CRYAB, CSDE1, CSF1, CSGALNACT1, CSNK1D, CSNK1G1, CSNK1G2, CSNK2A1, CSPG5, CSRP2, CSTF3, CTBP2, CTC1, CTDSP1, CTDSPL, CTH, CTNNA1, CTNNB1, CTNS, CTPS1, CTSC, CTSF, CTSH, CTSL, CTU2, CUL1, CWC27, CYB561, CYB5D2, CYC1, CYFIP1, CYLD, CYP1B1, CYP26B1, CYTH1, CYTH2, DACT1, DAG1, DAGLB, DAP, DAXX, DBP, DCPS, DCTD, DCTN2, DCXR, DDAH1, DDB1, DDB2, DDIAS, DDIT3, DDR1, DDT, DDX11, DDX17, DDX25, DDX28, DDX39A, DDX41, DDX54, DEDD2, DEGS1, DELE1, DERL1, DERL2, DFFA, DFFB, DGKB, DGKZ, DHFR, DHPS, DHTKD1, DHX58, DIABLO, DKC1, DLGAP5, DLX6, DMD, DMTF1, DNAJB1, DNAJB5, DNAJB9, DNAJC4, DNAJC5, DNAJC9, DNM2, DNMBP, DNMT1, DNMT3A, DOCK1, DOCK4, DOHH, DOK1, DOLPP1, DPAGT1, DPH2, DPM2, DPYSL2, DRG2, DST, DSTN, DTL, DTX2, DUSP1, DUSP12, DUSP22, DUSP5, DUSP6, DUSP7, DVL1, DVL3, DYNLT3, E2F1, E2F2, E2F3, E2F5, EAF2, EAPP, EBF4, EBNA1BP2, ECI1, ECT2, EDIL3, EDNRB, EED, EEF1E1, EEF1G, EEF2, EEF2K, EFNA3, EFNA4, EFNB3, EFTUD2, EGLN1, EGR1, EGR2, EHHADH, EID1, EIF1AX, EIF1B, EIF2AK2, EIF2AK3, EIF2B1, EIF2B5, EIF2S1, EIF2S2, EIF2S3, EIF4A2, EIF4EBP1, EIF5B, ELAVL1, ELAVL4, ELF1, ELK4, ELL2, ELL3, ELMO1, ELMO2, ELOB, ELOVL1, ELOVL6, ELP2, EMC10, EMID1, EML4, EMP1, ENC1, ENG, ENHO, ENKD1, ENPP3, EP300, EPB41, EPC2, EPHA2, EPHB2, EPS8, ERBB3, ERC1, ERCC2, ERCC3, ERCC5, ERCC8, ERGIC2, ERGIC3, ERP29, ERP44, ERRFI1, ESD, ESS2, ETFDH, ETS1, ETS2, EVI5, EXOC6B, EXOSC2, EXOSC4, EXOSC7, EXPH5, EXT1, EXT2, EYS, EZH2, F11R, F3, FAAH, FAAP100, FABP5, FADS1, FAHD2A, FAM120AOS, FAM120C, FAM168B, FAM171A1, FAM185A, FAM234A, FANCE, FANCF, FANCG, FANCI, FAR2, FARP1, FARP2, FARSA, FASTKD3, FASTKD4, FAT1, FAXDC2, FBN1, FBXL2, FBXL4, FBXO21, FBXO42, FBXO8, FBXW10B, FBXW2, FBXW7, FDX1, FEM1B, FEN1, FGD1, FGF2, FGF7, FGFR1, FGFR2, FGFR4, FGGY, FGL2, FHL1, FHL2, FIGN, FKBP14, FKBP3, FKBP8, FLNA, FLT3LG, FN1, FN3K, FOS, FOSB, FOSL1, FOSL2, FOXM1, FOXN3, FOXO1, FOXO3, FOXP2, FRMD4B, FRS2, FSTL1, FTO, FUBP3, FUS, FUT8, FUT9, FXYD5, FYN, FYRD1, FZD1, FZD2, FZD5, FZR1, GAB2, GABARAPL1, GABBR1, GABRA5, GADD45A, GADD45B, GADD45G, GAK, GAL, GAL3ST1, GALNT2, GAPDH, GART, GAS1, GAS2, GAS2L1, GAS7, GATM, GBP1, GBP2, GCH1, GCLC, GCNT2, GCSH, GDI1, GDPD5, GEM, GFER, GFPT1, GFPT2, GFUS, GGA2, GGCX, GGT7, GINS2, GIPC1, GJA3, GJB2, GK, GK3, GLB1, GLCE, GLI3, GLMN, GLRB, GLRX2, GLUL, GMFB, GMPR, GMPR2, GNA12, GNAI1, GNAI2, GNAI3, GNAO1, GNAQ, GNAS, GNB1, GNB3, GNB4, GNG10, GNG12, GNG2, GNG4, GNG5, GNPNAT1, GNPTAB, GNS, GOLGA1, GOLGA3, GOLGA5, GOLGA7, GOLGA8A, GOLGA8B, GON7, GOSR1, GOT2, GPC2, GPCPD1, GPD1L, GPD2, GPHRA, GPLD1, GPM6A, GPR137B, GPRC5B, GPSM3, GPT2, GPX1, GPX3, GPX8, GRAMD2B, GRB10, GRB2, GRIN2B, GRK2, GSAP, GSK3B, GSN, GSPT1, GSTA4, GSTM1, GSTM2, GTF2E1, GTF2E2, GTF2F1, GTF2F2, GTF2H2, GTF3C1, GTPBP1, GTSF1, GYPC, H1-0, H1-10, H1-2, H2AC6, H2AC7, H2AZ1, H2AZ2, H2BC1, H2BC5, H2BC9, H3C11, H3C4, H4C12, HACD1, HACD3, HACL2, HADH, HADHA, HADHB, HAPLN1, HAS2, HAUS4, HAX1, HCLS1, HDAC11, HDAC4, HDAC5, HDAC6, HDAC8, HDAC9, HEG1, HELLS, HERC6, HERPUD1, HEXB, HEXIM2, HFE, HIBCH, HIF1A, HJURP, HK1, HLA-A, HLA-C, HLA-DMA, HLA-DMB, HLA-DPB1, HLA-DRA, HLA-E, HLCS, HMGA1, HMGB2, HMGCR, HMGCS1, HMGN1, HMGN3, HMGXB4, HMOX2, HNMT, HNRNPD, HNRNPDL, HNRNPH1, HNRNPLL, HOMER2, HPRT1, HRAS, HSD17B10, HSD17B11, HSD17B4, HSD17B8, HSDL2, HSP90AA1, HSP90B1, HSPA13, HSPA1A, HSPA1B, HSPA1L, HSPA5, HSPA8, HSPB1, HSPD1, HSPE1, HTRA1, HTT, HUWE1, HVCN1, HYAL1, IAH1, IARS1, IARS2, IBA57, ICA1, ICAM1, ID2, ID3, IDE, IDH1, IDH3B, IDUA, IER2, IFI16, IFI27L2, IFI30, IFI44, IFIT1, IFIT3, IFIT5, IFITM1, IFITM3, IFNAR1, IFNAR2, IFNGR2, IGF1R, IGF2R, IGFBP2, IGFBP4, IGFBP5, IGFBP7, IKBKB, IL12A, IL13RA1, IL1RAP, IL20RA, IL4R, IL6R, IL6ST, IL7R, ILK, IMP4, ING1, ING3, ING5, INIP, INO80, INPP5K, INPPL1, INSIG2, INSR, INTS3, INTS9, IP6K1, IPO8, IQGAP1, IRAK1, IRF1, IRF2, IRF7, IRS1, IRS2, ISCU, ISG15, ISG20, ISOC1, ITGA2, ITGA5, ITGAV, ITGB1, ITGB3, ITGB3BP, ITGB5, ITGB6, ITGB8, ITM2B, ITM2C, ITPK1, ITPR1, ITPR2, ITPR3, ITSN2, IVNS1ABP, JADE2, JADE3, JAG1, JAG2, JAK2, JAKMIP2, JKAMP, JMJD1C, JMY, JPH1, JTB, JUN, JUND, KALRN, KAT2A, KAT2B, KAT5, KAZALD1, KCNB2, KCNJ3, KCNK1, KCNMB3, KCNMB4, KCTD12, KDELR2, KDM5A, KDM5B, KIAA0040, KIAA0232, KIAA1549L, KIF11, KIF20A, KIF22, KIF23, KIF2C, KIF3C, KIF4A, KIF4B, KIF5B, KIFAP3, KIFBP, KIFC3, KIN, KIT, KITLG, KLC4, KLF10, KLF13, KLF3, KLF4, KLF6, KLHDC3, KLHL21, KLHL24, KLHL42, KLHL7, KLHL9, KLK6, KMT5A, KPNA1, KPNA2, KPNA3, KPNA6, KPNB1, KRAS, KRT18, LAMA2, LAMA3, LAMA4, LAMB1, LAMB2, LAMP1, LAMP2, LANCL1, LAPTM4B, LARP1B, LARS1, LASP1, LAT, LATS2, LAYN, LBH, LCN10, LCP1, LDHA, LDLR, LENG9, LGALS1, LGALS8, LGMN, LHFPL6, LHX6, LIF, LIFR, LIG4, LIMCH1, LIMS1, LIMS2, LMNA, LMNB1, LMNB2, LNPEP, LOC391322, LONP2, LOX, LOXL2, LPAR1, LPCAT1, LPL, LPP, LRATD2, LRFN4, LRP1, LRP3, LRP8, LRPPRC, LRRC58, LRRN1, LRRN3, LSM3, LST1, LTBP4, LTO1, LUM, LY96, LYN, LYST, M6PR, MACF1, MACROD1, MAD2L1, MADD, MAF, MAGEA3, MAGED2, MAGI2, MAGOHB, MAL, MALT1, MAN1C1, MANBAL, MAP10, MAP1LC3A, MAP2, MAP2K1, MAP2K2, MAP2K4, MAP2K5, MAP2K6, MAP2K7, MAP3K1, MAP3K11, MAP3K12, MAP3K13, MAP3K14, MAP3K2, MAP3K5, MAP4K2, MAP4K4, MAP4K5, MAP7D2, MAP9, MAPK1, MAPK10, MAPK12, MAPK14, MAPK3, MAPK4, MAPK6, MAPK8, MAPK9, MAPKAP1, MAPKAPK2, MAPRE1, MARCKS, MARK2, MARK3, MARK4, MAT2A, MATN2, MAZ, MBD1, MBOAT7, MBTPS2, MCL1, MCM2, MCM4, MCM5, MCM6, MCM9, MCRS1, MCTS1, MDGA2, MDH1, MDK, MDM2, ME2, ME3, MEAF6, MED1, MED12, MED14, MED16, MED17, MED4, MED6, MEF2C, MEIS2, MELTF, MERTK, MET, METAP1, METTL2B, MFAP1, MFAP2, MFGE8, MFN2, MGAT2, MGST1, MICAL2, MICB, MID1IP1, MINDY2, MIS12, MITF, MKI67, MLIP, MLLT10, MLLT3, MLXIP, MMD, MMP11, MMP14, MMP15, MMUT, MOAP1, MOB1B, MON1A, MOSPD1, MPHOSPH6, MPHOSPH8, MPI, MPP2, MPP3, MPST, MRPL15, MRPL19, MRPL3, MRPL33, MRPL34, MRPS18A, MSH2, MSI2, MSMO1, MT1F, MT1G, MT2A, MT3, MTA1, MTF1, MTG1, MTO1, MTRF1, MTSS1, MVD, MVK, MXD1, MXI1, MYBL2, MYC, MYD88, MYH10, MYH9, MYNN, MYO10, MYO18A, MYO5C, MYO6, NAA10, NAA50, NABP1, NANP, NANS, NAP1L1, NASP, NAT1, NAV1, NBL1, NBR1, NCAM1, NCAM2, NCAPH, NCBP2, NCK2, NCKAP5, NCOA1, NCOA4, NCOA6, NCOR2, NCSTN, NDC1, NDRG1, NDRG2, NDUFA1, NDUFA13, NDUFA2, NDUFA3, NDUFA5, NDUFA7, NDUFA9, NDUFAF3, NDUFB7, NDUFS2, NDUFS3, NDUFS5, NDUFS6, NECTIN2, NEDD4L, NEDD9, NEIL3, NEK1, NEK2, NEK4, NELFE, NELL2, NENF, NES, NETO2, NEU1, NEU3, NF1, NF2, NFATC1, NFATC2, NFATC3, NFE2L1, NFE2L2, NFE2L3, NFIB, NFIC, NFKB1, NFKBIA, NFKBIB, NFKBIE, NFKBIZ, NFYB, NGLY1, NHERF1, NID1, NIPA1, NIPA2, NKX3-1, NLRC5, NMB, NME1, NME2, NME4, NMRK1, NMT1, NMT2, NNT, NOP53, NOP56, NOP58, NOTCH1, NPAT, NPC1, NPC2, NPEPPS, NPHP3, NPM2, NPTN, NQO1, NQO2, NR1H3, NR4A1, NR4A2, NRARP, NRAS, NRBF2, NRG4, NRXN1, NSD1, NSD3, NSDHL, NSG1, NSRP1, NSUN2, NSUN6, NUDT12, NUDT21, NUDT9, NUF2, NUP133, NUP153, NUP205, NUP210, NUP214, NUP35, NUP37, NUP42, NUP58, NUP93, NUSAP1, NXT2, OAS1, OAZ1, OAZ2, OAZ3, OGG1, OPA1, OPTN, ORAI2, ORC1, OSGIN1, OSR1, OSTF1, OTUD3, P2RX4, P2RX5, P4HA1, PABPC4, PAFAH1B1, PAFAH2, PAG1, PAGR1, PAIP1, PAIP2, PALM, PAM, PANK1, PANK4, PAOX, PAQR8, PARD3, PARD6A, PBK, PCBD2, PCDH17, PCDH7, PCGF5, PCLO, PCNA, PCOLCE, PCYT1A, PDCD5, PDCD6, PDE4C, PDE4DIP, PDGFA, PDGFC, PDGFRA, PDGFRL, PDIK1L, PDK3, PDPK1, PDPR, PEA15, PELO, PERP, PEX11A, PEX11B, PFDN1, PFKFB3, PFKL, PFKM, PFKP, PFN2, PGD, PGK1, PGLS, PGM5, PGRMC2, PHACTR1, PHACTR2, PHF8, PHKA1, PHKA2, PHLDA2, PHTF2, PHYKPL, PI4K2A, PI4KA, PIAS1, PIBF1, PICK1, PIDD1, PIERCE1, PIGA, PIGO, PIGS, PIK3C2A, PIK3CA, PIK3CB, PIK3CD, PIK3R1, PIK3R2, PIM1, PIM2, PIN1, PIP5K1A, PIP5K1C, PITPNB, PITRM1, PKD2, PKIG, PKMYT1, PKN1, PKNOX1, PKP4, PLA2G12A, PLA2G15, PLA2G4A, PLA2G4B, PLAA, PLAGL2, PLAT, PLAUR, PLBD1, PLCB1, PLCB4, PLCE1, PLCG1, PLD3, PLEC, PLEKHA3, PLEKHH3, PLEKHM1, PLEKHO2, PLGRKT, PLK2, PLOD2, PLP2, PLPP1, PLPP3, PLPP5, PLS1, PLSCR1, PLTP, PLXNA3, PLXNB2, PMAIP1, PML, PMP2, PNP, PNPLA8, PNRC1, POFUT1, POGLUT3, POGZ, POLA2, POLD1, POLD2, POLE, POLE2, POLH, POLR1C, POLR2A, POLR2B, POLR2C, POLR2D, POLR2E, POLR2H, POLR2I, POLR2J, POLR2K, POLR2L, POLR3B, POM121, PON2, POT1, POU4F1, PPARA, PPARGC1A, PPFIA4, PPIA, PPIE, PPIF, PPM1B, PPP1CA, PPP1CB, PPP1R18, PPP1R2, PPP1R3D, PPP1R7, PPP2R1A, PPP2R2A, PPP2R2B, PPP2R5A, PPP2R5E, PPP3CA, PPP3CB, PPP4R2, PPP5C, PPT1, PRDX1, PRDX4, PRDX6, PRICKLE1, PRKACB, PRKAR1B, PRKAR2A, PRKAR2B, PRKCA, PRKCD, PRKCE, PRKD1, PRKD3, PRKX, PRMT2IP, PRMT3, PRNP, PROM1, PRR3, PRR7, PRSS23, PRTG, PSEN1, PSEN2, PSIP1, PSMA3, PSMA6, PSMA7, PSMB10, PSMB2, PSMB3, PSMB5, PSMB6, PSMB8, PSMB9, PSMC1, PSMC2, PSMC4, PSMC5, PSMD14, PSMD3, PSMD4, PSMD7, PSMD8, PSMG2, PSPH, PSRC1, PTBP1, PTCH1, PTDSS1, PTGR1, PTK2, PTK2B, PTPA, PTPDC1, PTPN1, PTPN11, PTPN12, PTPN2, PTPN4, PTPRO, PTS, PUM3, PURA, PUS10, PVR, PXDN, PXK, PYCR2, PYGB, PYROXD1, QDPR, QSOX1, RAB14, RAB15, RAB1A, RAB1B, RAB26, RAB3B, RAB3D, RAB5A, RAB6B, RAB7A, RABEP1, RABEPK, RABGAP1, RABGGTA, RABL6, RAC1, RACGAP1, RACK1, RAD1, RAD18, RAD23A, RAD51, RAD9A, RALBP1, RAMP2, RAN, RANBP1, RAPGEF1, RARA, RARRES1, RASA2, RASA3, RASAL1, RASGEF1C, RASGRP1, RB1, RBBP4, RBBP5, RBL1, RBL2, RBM12, RBM25, RBM34, RBM6, RBMS2, RBP1, RBP7, RBPJ, RBPMS, RCAN2, RCBTB2, REC8, RECK, RELA, REP15, RETREG1, RETSAT, RFC2, RFC3, RFC4, RFFL, RGS2, RGS3, RGS5, RHBDL2, RHOA, RHOB, RHOBTB1, RHOBTB3, RHOG, RHOQ, RIGI, RINT1, RIPK2, RIT1, RMND5B, RNASE1, RNASET2, RND3, RNF135, RNF185, RNF19A, RNF4, RNF41, ROBO2, ROCK1, ROCK2, ROR1, RPA1, RPA2, RPA3, RPAIN, RPL10A, RPL12, RPL13A, RPL18, RPL23, RPL23A, RPL27, RPL29, RPL30, RPL31, RPL35, RPL36A, RPL37, RPL38, RPL4, RPL7A, RPL8, RPL9, RPN2, RPS10, RPS15, RPS16, RPS19, RPS2, RPS23, RPS27, RPS6KA1, RPS6KA3, RPS6KB1, RPS8, RPS9, RPSA, RPTOR, RPUSD1, RRAGD, RRAS2, RRBP1, RRM1, RRM2B, RRP15, RSRC1, RSRP1, RSU1, RTL8C, RTP4, RUMY2, RUNX2, RUSC2, RUVBL2, RXRA, RXYLT1, S100A16, S100A4, S100A6, SACK1G, SACM1L, SAFB, SAMD9, SAMHD1, SAT1, SATB1, SC5D, SCAF1, SCARB2, SCD, SCIN, SCN1B, SCN9A, SCRG1, SCRN1, SDC1, SDC2, SDC4, SDCBP, SDHAF1, SDHB, SDHD, SDSL, SEC23A, SEC31A, SEC61G, SEH1L, SELENOP, SELENOT, SEMA3B, SEMA3C, SEMA4F, SENP2, SEPHS2, SERP1, SERPINB6, SERTAD3, SESN2, SET, SETMAR, SF1, SF3A2, SF3B1, SFPQ, SGCB, SGCE, SGK1, SGK2, SGO2, SGSM3, SGTB, SH2B1, SH3BGRL2, SH3D19, SH3GLB1, SH3KBP1, SH3TC1, SHC1, SHCBP1, SHFL, SHMT2, SHOX2, SHROOM3, SIAE, SIAH1, SIAH2, SIGMAR1, SIPA1L2, SIVA1, SKA1, SKI, SKP1, SKP2, SLC12A2, SLC16A1, SLC16A3, SLC16A4, SLC16A6, SLC18B1, SLC19A1, SLC1A3, SLC1A4, SLC1A5, SLC20A1, SLC20A2, SLC23A2, SLC24A1, SLC25A1, SLC25A12, SLC25A23, SLC25A37, SLC25A4, SLC25A43, SLC27A2, SLC27A5, SLC29A1, SLC2A1, SLC2A4, SLC2A4RG, SLC30A5, SLC31A2, SLC35B1, SLC37A4, SLC38A1, SLC38A5, SLC39A3, SLC39A6, SLC39A8, SLC3A2, SLC40A1, SLC43A1, SLC43A3, SLC5A3, SLC6A6, SLC7A1, SLC7A11, SLC7A5, SLC7A8, SLC9A1, SLF2, SLIT1, SLIT2, SLITRK5, SLK, SLPI, SMAD1, SMAD2, SMAD3, SMAD4, SMARCA2, SMARCA4, SMARCA5, SMARCB1, SMARCE1, SMC4, SMC5, SMG7, SMIM19, SMOC2, SMPD1, SMURF1, SMYD2, SMYD3, SNAPC3, SNCAIP, SNRPA, SNRPB, SNRPG, SNTB1, SNX1, SNX11, SNX12, SOAT1, SOCS2, SOD1, SOD2, SORBS1, SORBS2, SORBS3, SORD, SORL1, SOS1, SOS2, SOX10, SP1, SPAG5, SPAG9, SPARC, SPATA18, SPG7, SPHK1, SPON2, SPP1, SPRY2, SPTBN2, SPTLC2, SQSTM1, SRC, SRCAP, SREBF2, SRGN, SRI, SRM, SRPK1, SRPK2, SRPK3, SRPRA, SRSF1, SRSF10, SRSF4, SRSF6, SRSF7, SRSF9, SRXN1, SSH2, SSH3, SSR3, ST3GAL1, ST3GAL2, ST6GALNAC2, STAG1, STARD3, STARD8, STAT1, STAT2, STAT5B, STAT6, STC1, STC2, STEAP1, STIL, STK17A, STK25, STK3, STK38L, STK4, STOX2, STRADB, STRBP, STRN, STRN3, STS, STT3A, STUB1, STX2, STX3, STX4, STXBP2, STXBP6, SUB1, SUCLA2, SUCLG1, SUCLG2, SUMF2, SUMO1, SUMO4, SUPT16H, SUPT5H, SUPV3L1, SUV39H1, SVIL, SYDE1, SYDE2, SYNE2, SYTL4, SZT2, TAB1, TAB3, TACO1, TAF10, TAF12, TAF6L, TAF9, TAF9B, TAOK3, TAPBP, TARS1, TBC1D16, TBC1D22B, TBC1D8, TBCA, TBCB, TBCD, TBCE, TBL1X, TBPL1, TCF7, TCHP, TCP1, TDRD3, TEAD1, TEAD4, TENT5A, TERF2IP, TERT, TF, TFE3, TFPI2, TGFB1I1, TGFB2, TGFB3, TGFBR3, TGFBRAP1, TGIF1, TGS1, THBS1, THBS2, THEMIS2, THOC1, THRA, THTPA, THY1, TIAM2, TIGAR, TIMELESS, TIMP1, TIMP3, TIPE1, TIPIN, TK1, TLN1, TLN2, TM2D3, TM4SF1, TM7SF2, TM9SF3, TMA16, TMED10, TMED2, TMEFF1, TMEM14B, TMEM164, TMEM170B, TMEM179B, TMEM201, TMEM223, TMEM237, TMEM263, TMEM38B, TMEM62, TMOD2, TMT1A, TMX1, TMX2, TNC, TNFAIP3, TNFAIP8, TNFRSF10B, TNFRSF12A, TNFRSF1A, TNFRSF21, TNFSF10, TNFSF9, TNK2, TNKS, TNPO1, TNS3, TOB1, TOLLIP, TOM1, TOMM20, TOP2A, TOP3A, TOPBP1, TP53, TP53INP1, TPD52, TPI1, TPK1, TPM2, TPM3, TPST1, TPT1, TRADD, TRAF3, TRAF6, TRAIP, TRAK2, TRAM1, TRAPPC10, TRAPPC4, TRAPPC6A, TRAT1, TRERF1, TRIB1, TRIB3, TRIM2, TRIM21, TRIM22, TRIM24, TRIM8, TRIP10, TRIP11, TRIP4, TRIT1, TRNAU1AP, TRO, TROAP, TRPS1, TRPV1, TRPV4, TRRAP, TSC2, TSC22D2, TSN, TSPAN31, TSPAN5, TSR1, TSSC4, TTK, TTLL7, TUBA1B, TUBA1C, TUBA4A, TUBB, TUBB2A, TUFT1, TXLNA, TXNDC5, TXNIP, TYMP, TYMS, TYW3, U2AF2, UACA, UAP1, UBA1, UBAP2L, UBB, UBE2C, UBE2D2, UBE2E3, UBE2H, UBE2J1, UBE2L3, UBE2L6, UBE2N, UBE2S, UBE2Z, UBE4B, UBP1, UBR5, UCHL1, UCK2, UFC1, UGGT2, UGP2, UHMK1, UHRF1, ULK1, UNC119, UPP1, UQCRB, UQCRC2, UQCRQ, USP10, USP12, USP14, USP3, USP37, USP4, USP9X, UVRAG, UXT, VAMP3, VAMP4, VASP, VAV2, VAX1, VCAN, VCL, VCP, VDR, VEGFA, VGLL4, VHL, VKORC1, VPS13A, VPS13B, VPS28, VPS72, VPS9D1, VTI1B, WARS1, WASF2, WDR26, WDR70, WDR77, WEE1, WIPF1, WNK1, WSB1, WWC2, WWOX, WWTR1, XBP1, XK, XPNPEP1, XPO1, XPR1, XRCC2, XRCC6, YARS1, YBX2, YBX3, YES1, YIPF1, YIPF2, YIPF5, YPEL3, YPEL5, YRDC, YTHDC2, YWHAB, YWHAE, YWHAQ, YWHAZ, YY1AP1, ZBTB14, ZBTB17, ZBTB18, ZBTB39, ZBTB8A, ZC3H4, ZC3HC1, ZCCHC10, ZCCHC24, ZCCHC7, ZDHHC3, ZEB1, ZEB2, ZER1, ZFAND2A, ZFP30, ZFP36L1, ZFP64, ZFP90, ZFYVE16, ZHX2, ZKSCAN1, ZMPSTE24, ZNF106, ZNF132, ZNF143, ZNF185, ZNF189, ZNF212, ZNF248, ZNF250, ZNF280D, ZNF292, ZNF318, ZNF34, ZNF358, ZNF384, ZNF419, ZNF43, ZNF512, ZNF529, ZNF532, ZNF572, ZNF589, ZNF593, ZNF641, ZNF678, ZNF704, ZNF780B, ZNF804A, ZNHIT3, ZNRF3, ZRANB2, ZYX
